Paper: PMC4751159
Gene lists read by software from the paper's tables and supplementary files (Rummagene). Names were converted to human gene symbols, whatever the organism studied; row order is not kept.

Column: 10519_2015_9735_MOESM1_ESM.docx-3-Gene
Caption: Supplementary material 1 (DOCX 1358 kb)
Genes (22): COX19, MTMR9, PAX9, SORBS2, ADAM12, DNAH9, NKX6-1, CYP2W1, PLEKHJ1, ADAM29, TENT2, COXFA4, NCMAP, CHTF8, BDNF, CAND2, RELN, PDE3A, IL34, CRTAC1, TP63, POU2F3
